Paper: PMC12371252
Gene lists read by software from the paper's tables and supplementary files (Rummagene). Names were converted to human gene symbols, whatever the organism studied; row order is not kept.

Column: IMT2-4-e70048-s002.xlsx-S2-Table_S2_The_lactylation_profiles_of_glycolytic_enzymes_related_to_Figure_5
Genes (6): GAPDH, ENO1, PGAM1, ALDOA, PKM, LDHB
